Paper: PMC8273388
Source: Rummagene, which extracts columns of genes from supplementary tables. Genes are given as human symbols even where the study used another organism, and not in the table's order.

Column: fphys-12-630933.nxml--Antibodies
Caption: and whether milk or BSA was used as blocking agent can be found in **Table 1**  List of antibodies used in the studyAlixARL 13BCD63CD81CD9GAPDHp-S6KS6KTSG101
Genes (6): CD63, CD81, CD9, GAPDH, RPS6KB1, TSG101
